Gene lists read by software from the paper's tables and supplementary files (Rummagene). Names were converted to human gene symbols, whatever the organism studied; row order is not kept.

Genes (67): AEN, ALKBH1, APEX2, BLM, CDC25B, CDC25C, CLK2, CUL4A, DCLRE1B, DDB2, DNA2, EME1, EME2, ERCC1, ERCC8, EXO1, FANCA, FANCB, FANCC, FANCL, GTF2H1, GTF2H4, GTF2H5, HELQ, HMGB2, KAT5, MDC1, MRPL40, MSH3, MUS81, NEIL1, NEIL3, NFATC2IP, NSMCE1, NUDT15, NUDT18, PARP2, PARP3, PARPBP, PLRG1, POLD4, POLE4, POLG, POLL, POLM, POLQ, RAD17, RAD51C, RAD52, RAD54L, RDM1, RPA1, RRM2, RTEL1, SETMAR, SLX1B, SWSAP1, TDP2, TELO2, TP53, TTK, UBE2T, UIMC1, UVSSA, XRCC2, XRCC6, YWHAE
Column: table2.xlsx-Supplement_Table_3_Outcomes_of-gene
Caption: Click here for additional data file

Paper: PMC7991107
